Paper: PMC11507053
Gene lists read by software from the paper's tables and supplementary files (Rummagene). Names were converted to human gene symbols, whatever the organism studied; row order is not kept.

Column: ijms-25-10887.nxml-Table_5-Parameter
Genes (8): KEAP1, KRIT1, MMP2, MMP3, MMP9, NOS1, TIMP3, TIMP4
